Paper: PMC7902799
Source: Rummagene, which extracts columns of genes from supplementary tables. Genes are given as human symbols even where the study used another organism, and not in the table's order.

Column: Table_3.xlsx-Sheet1-Unnamed_1
Caption: Click here for additional data file
Genes (39): BCL6 CCL2 CCR7 CCR8 CD163 CD19 CD2 CD3D CD3E CD68 CD79A CD86 CD8A CD8B CTLA4 FOXP3 GATA3 GZMB IL10 IL13 IL17A IL21 IRF5 KIR2DL1 KIR2DL3 KIR2DL4 KIR2DS4 KIR3DL1 KIR3DL2 KIR3DL3 LAG3 MS4A4A STAT1 STAT3 STAT4 STAT5A STAT5B STAT6 VSIG4

Column: Table_3.xlsx-Sheet2-Unnamed_2
Caption: Click here for additional data file
Genes (8): CCL2 CD163 CD68 CD86 IL10 IRF5 MS4A4A VSIG4
